Source: Rummagene, which extracts columns of genes from supplementary tables. Genes are given as human symbols even where the study used another organism, and not in the table's order.

Genes (1592): AAGAB, AARS1, AASS, ABCA5, ABCB1, ABCB10, ABCB6, ABCC12, ABCC5, ABCD3, ABCD4, ABCF2, ABCG2, ABCG5, ABCG8, ABL1, ABO, ABT1, ACAD8, ACADM, ACAT1, ACBD4, ACBD6, ACE, ACLY, ACOT2, ACOT9, ACP5, ACSF3, ACSL5, ACTN1, ACTN2, ADAM33, ADAM8, ADARB1, ADARB2, ADCY1, ADCY5, ADGRE5, ADGRG6, ADGRL3, ADH4, ADI1, ADIPOQ, ADIPOR1, ADIPOR2, ADORA3, ADTRP, AFF3, AFG2A, AGK, AGPAT3, AGT, AHSG, AIP, AKAP1, AKAP13, AKAP9, AKT1S1, AKT2, AKTIP, ALAD, ALAS1, ALDH2, ALDH3A2, ALDH6A1, ALG1, ALG2, ALG9, ALOX5, ALPL, AMBP, ANK1, ANKRD1, ANKRD11, ANO5, ANPEP, ANTXR2, ANXA11, ANXA2, ANXA3, ANXA6, AOC1, AP1S1, AP1S2, AP3B1, AP3S2, AP5Z1, APAF1, APCS, APEX1, APLP2, APOA1, APOB, APOD, APOE, APPL2, APRT, AQP3, AQP7, ARAP3, ARCN1, ARG2, ARHGAP29, ARHGAP35, ARHGAP4, ARHGAP45, ARHGEF12, ARHGEF6, ARID1A, ARID4B, ARL2, ARL6IP1, ARL6IP5, ARNT, AS3MT, ASAH1, ASAH2, ASL, ASMTL, ASPA, ASPM, ASXL1, ASZ1, ATCAY, ATF1, ATF3, ATF4, ATG16L1, ATG5, ATOX1, ATP2A2, ATP2A3, ATP2C1, ATP5F1D, ATP6AP1, ATPAF2, ATRN, ATXN2, AURKB, AVEN, AVL9, AXIN2, B2M, B3GLCT, B3GNT2, B3GNT9, B9D1, BAD, BAG1, BAG3, BARD1, BAZ1B, BBS12, BBS2, BBS5, BBS7, BCL11A, BCL2, BCL6, BCL9, BCO1, BCS1L, BECN1, BEND2, BICD2, BIN1, BLM, BLOC1S2, BLTP3A, BLTP3B, BMAL1, BMP6, BMP7, BMPR1A, BMPR1B, BNIP3, BPGM, BRCA2, BRD1, BRD2, BRD8, BRWD1, BTC, BTD, BTG3, C1QBP, C2, C5, C7, C8A, C8B, C8G, C9, CACNA1D, CACNA1F, CACNA1H, CAMK1G, CAMK2B, CAMK4, CAMSAP1, CANT1, CANX, CAPG, CAPN10, CAPN14, CAPN2, CAPNS1, CAPZB, CARD11, CARMIL3, CASK, CAST, CAT, CBL, CBLB, CBX2, CBX7, CC2D1A, CCBE1, CCDC134, CCDC137, CCDC50, CCDC6, CCDC86, CCHCR1, CCL19, CCND2, CCNE2, CCNQ, CCR6, CCT3, CCT7, CD164, CD68, CD81, CDC73, CDCP1, CDH1, CDH2, CDH5, CDK1, CEACAM1, CEBPB, CEL, CEMIP2, CENPF, CEP55, CEP63, CES2, CETP, CFAP65, CFD, CFL1, CFLAR, CHAF1B, CHCHD3, CHD1L, CHD2, CHD8, CHIC2, CHMP2B, CHMP4B, CHMP4C, CHMP5, CHN1, CHRNA2, CHRNA7, CHRNB1, CHRNE, CHST3, CIB2, CIRBP, CISH, CITED2, CIZ1, CKAP5, CKB, CKM, CLCN3, CLCNKA, CLEC10A, CLINT1, CLN5, CLTC, CLUL1, CMC2, CNBP, CNKSR1, CNOT3, CNPY2, CNPY4, COG1, COG4, COG7, COG8, COL11A1, COL11A2, COL23A1, COL2A1, COL4A3, COL4A4, COL5A2, COPS5, COQ10A, COQ2, COQ5, COQ8A, CORO1C, COX15, COX17, CPA1, CPA2, CPB2, CPEB1, CPM, CPOX, CPSF1, CPT1A, CPT2, CRABP1, CRADD, CRBN, CREB1, CREBBP, CREG1, CRHR1, CROT, CRPPA, CRTC1, CRY2, CRYBB3, CS, CSNK2A1, CSRNP1, CSRP1, CST1, CST3, CST7, CSTB, CTC1, CTCF, CTH, CTNND2, CTRB1, CTRC, CTSA, CTSB, CTSS, CTTN, CTTNBP2, CTTNBP2NL, CUL1, CUL4A, CUL4B, CUL5, CXADR, CXCR3, CXCR4, CYB5A, CYLD, CYP19A1, CYP1A1, CYP27A1, CYP4V2, CYP7A1, CYP7B1, CYRIA, DAB2IP, DACT2, DAPK1, DARS2, DAZL, DBNDD2, DBT, DCAF17, DCAF6, DCAF7, DCBLD1, DCBLD2, DCTN1, DCXR, DDAH2, DDB1, DDB2, DDIT4, DDX5, DDX51, DECR1, DERL1, DGAT2, DGCR2, DGCR8, DGKE, DIABLO, DIAPH2, DIO2, DISC1, DKC1, DLAT, DLG3, DLGAP2, DLX6, DMGDH, DNAH5, DNAJA1, DNAJB6, DNAJB9, DNAJC15, DNM1L, DNM2, DNMT3A, DPAGT1, DSC2, DSG2, DTNBP1, DTX2, DUS1L, DUSP16, DUSP3, DUSP4, DUSP5, DYNLL1, EBI3, ECE1, ECHS1, ECT2, EDEM1, EED, EEIG2, EFEMP2, EFHC1, EFHD1, EFNA5, EGFR, EGLN2, EHHADH, EHMT1, EI24, EIF2A, EIF2AK1, EIF2AK3, EIF2B1, EIF2B4, EIF2B5, EIF2S1, EIF2S2, EIF3B, EIF4E, EIF4E3, ELAVL1, ELF2, ELF3, ELMO1, ELMOD2, ELOVL2, ELOVL5, ELP1, ENPP2, ENPP5, ENSA, ENTPD1, ENTPD6, EPB41, EPCAM, EPDR1, EPHA2, EPHB2, EPHB4, EPHX2, EPS8L3, ERBIN, ERCC3, ERN1, ERP44, ERRFI1, ESAM, ESCO2, ESD, ETAA1, EWSR1, EXOSC3, EXT1, EYA4, EZH2, F10, F2, F3, F5, F7, FAAH, FABP1, FABP2, FADD, FAM89A, FANCC, FANCD2, FAT2, FBL, FBLN2, FBLN5, FBP1, FBXO21, FBXO32, FBXO7, FBXO9, FDFT1, FERMT1, FETUB, FGA, FGB, FGD4, FGD5, FGG, FHIP2A, FILIP1, FIP1L1, FIS1, FKBP10, FKBP15, FKBP5, FKBPL, FLNA, FLNB, FLT4, FMN2, FNDC3B, FOLR2, FOXN1, FOXO1, FOXP4, FRMD4A, FRZB, FSTL1, FTCD, FTH1, FTO, FUCA1, FURIN, FXN, FZR1, G6PC1, G6PC3, GABBR1, GAD1, GADD45A, GADD45B, GAK, GALC, GALE, GALK1, GALNS, GALT, GAMT, GAR1, GART, GAS1, GATA2, GATM, GC, GCDH, GCG, GCSH, GDA, GDF5, GDF6, GDI2, GFI1, GFPT1, GGH, GHR, GIGYF2, GINS2, GJA1, GJB2, GK, GLA, GLB1, GLI2, GLIS2, GLO1, GLT8D1, GLUL, GNA12, GNA13, GNAI2, GNE, GNG5, GNMT, GNPDA1, GNPTAB, GNS, GOPC, GPC3, GPC4, GPCPD1, GPI, GPR155, GPT, GPX4, GRB7, GRHL2, GRIA4, GRIN2A, GRIN2B, GRM1, GRPEL1, GSC, GSK3A, GSS, GSTA1, GSTK1, GSTM1, GSTM3, GSTO1, GSTP1, GTF2H5, GTF2IRD1, GTF3A, GUCY1A2, GULP1, H1-0, H3-3B, HABP2, HACD1, HACL1, HADHA, HAGH, HAL, HAO1, HBEGF, HCCS, HCLS1, HDAC1, HDAC5, HDHD2, HDLBP, HEBP2, HELLS, HERC5, HERPUD1, HES1, HEXA, HEXIM1, HEY2, HIBCH, HIF1A, HIP1, HK2, HLA-DPA1, HMOX2, HNF1B, HNMT, HNRNPH1, HNRNPK, HNRNPL, HOPX, HPS1, HPS3, HPS4, HPS5, HPS6, HPX, HRAS, HSD3B2, HSP90B1, HSPA12A, HSPA14, HSPA1B, HSPA4, HSPA8, HSPA9, HSPE1, HTRA1, HTRA2, HUWE1, HYAL1, ID1, IDH2, IDH3B, IDS, IDUA, IFI30, IFI35, IFRD1, IFT80, IFT88, IGBP1, IGF1R, IGF2, IGF2BP2, IGF2BP3, IGFBP1, IGSF21, IKBKG, IKZF4, IL11RA, IL1RAPL1, IL6ST, ILDR1, ILF2, ILK, IMMT, INHBB, INPP5E, INPPL1, INS, INSIG2, INVS, IP6K2, IPO7, IQGAP1, IQSEC2, IRAK1BP1, IRF2, IRF2BP2, IRF6, IRGM, IRS1, ISCU, ITCH, ITGA4, ITGA5, ITGB1, ITGB1BP1, ITGB5, ITM2B, IVNS1ABP, JUP, KANSL1, KAT6A, KAT6B, KCNA2, KCNJ13, KCNMA1, KDM2B, KDM3B, KDM6A, KDR, KDSR, KHSRP, KIAA1549, KIF15, KIF1A, KIF2C, KIFBP, KIRREL3, KLF5, KLF9, KMO, KNG1, KPNA1, KPNB1, KRT18, KRT8, KTN1, KYAT1, LAMC2, LAMP2, LATS1, LCT, LDHA, LDLR, LDLRAP1, LEF1, LEMD3, LFNG, LGALS1, LGALS3BP, LIG4, LIMCH1, LIMK2, LINGO2, LINS1, LIPH, LLGL1, LMAN1, LMAN2L, LMBRD1, LMCD1, LMNA, LMX1B, LOXL2, LOXL4, LPGAT1, LPIN1, LPIN2, LPP, LRG1, LRP1, LRPPRC, LRRC7, LRRK2, LRRN3, LSS, LTBP1, LYRM9, LZTR1, MACO1, MACROD2, MAGI1, MAGT1, MAN1B1, MAP1LC3B, MAP2K6, MAP2K7, MAP3K1, MAP3K8, MAPK1, MAPK13, MAPK7, MAPK8IP3, MAPRE1, MAPRE3, MARCKS, MARK2, MASP2, MBD3, MBD5, MBL2, MBP, MBTPS2, MCCC1, MCEE, MCFD2, MCM2, MCOLN1, MCPH1, ME1, MECP2, MED1, MED12, MEF2D, MEN1, MFAP4, MFGE8, MFN1, MFN2, MFSD2A, MFSD8, MGA, MGAT2, MGAT5, MGMT, MGST1, MIA3, MIB1, MICU1, MID1IP1, MIF, MKNK1, MLH3, MLPH, MLYCD, MMAA, MMAB, MMADHC, MMP15, MMP8, MMP9, MNT, MOCS1, MOCS2, MORF4L1, MPDU1, MPL, MPLKIP, MPV17, MRC2, MRPL13, MRPS16, MRPS18B, MRPS28, MRTFB, MSH2, MSH3, MSH6, MST1, MTA2, MTCH2, MTDH, MTMR2, MTOR, MTPAP, MTRR, MTTP, MVK, MXI1, MXRA5, MYBL1, MYC, MYCBP, MYCL, MYD88, MYDGF, MYH11, MYL9, MYO10, MYO1B, MYO1C, MYO1D, MYO5A, MYO5C, MYO9B, NAGLU, NANS, NAT1, NAV3, NAXD, NBEA, NBEAL2, NCKAP1L, NCOR1, NDC1, NDRG1, NDUFAF2, NECTIN2, NEFL, NEGR1, NEIL1, NEK8, NF2, NFATC2, NFE2L2, NFIL3, NFKBIE, NFKBIZ, NFYA, NGFR, NHEJ1, NHERF1, NHP2, NHS, NIPA1, NIPAL4, NISCH, NLGN1, NOD2, NOM1, NOP56, NOTCH1, NOTCH2, NPC1, NPC2, NPDC1, NPHP1, NPRL2, NPTN, NQO1, NR0B2, NR1D2, NR1H3, NR1H4, NR3C1, NR4A1, NR4A3, NRAS, NRCAM, NRF1, NRG1, NRIP1, NRP1, NSD1, NSD2, NSDHL, NTRK2, NUBPL, NUCB2, NUDCD3, NUMA1, NUP98, NUPR1, OCLN, OCRL, OGG1, OPA3, OPTN, ORMDL3, OVGP1, OXCT1, P2RX4, P2RX7, P3H1, P3H3, PA2G4, PAK1, PAK2, PALB2, PAN2, PANK2, PAPPA, PAPSS2, PARG, PARK7, PARN, PARP1, PARVA, PAX3, PAX8, PC, PCBD1, PCCA, PCCB, PCDH11X, PCK1, PCMT1, PCYT1A, PDCD10, PDE5A, PDE6B, PDGFRA, PDHB, PDHX, PDLIM4, PDPK1, PDX1, PDZK1, PDZRN4, PEPD, PER1, PER3, PEX1, PEX10, PEX19, PEX2, PEX3, PEX6, PFKM, PFN1, PGAM1, PGD, PHF11, PHF6, PHF8, PHIP, PHKA1, PHOX2A, PHRF1, PICALM, PIGM, PIGT, PIK3C2B, PIK3CG, PIP5K1C, PKD1, PKLR, PKM, PKMYT1, PKP1, PKP2, PLA2G4A, PLA2G7, PLAC8, PLB1, PLBD1, PLCE1, PLCG1, PLD2, PLEKHA7, PLEKHG5, PLEKHM1, PLEKHS1, PLG, PLOD1, PLOD3, PLP1, PLPPR1, PLS1, PLSCR1, PLXNA2, PNP, PNPLA2, POLB, POLD3, POLG2, POLH, POLK, POLR1D, POMT2, PON2, PORCN, POSTN, POT1, POU3F3, POU5F1, POU6F2, PPARA, PPARD, PPAT, PPFIBP1, PPFIBP2, PPIF, PPM1B, PPM1D, PPOX, PPP1R13L, PPP1R14A, PPP2R2A, PPP2R2C, PPP2R5E, PPTC7, PRDM2, PREPL, PRG4, PRICKLE1, PRIMA1, PRKAA1, PRKAB1, PRKAG3, PRKAR1A, PRKCA, PRKCD, PRKCQ, PRKCSH, PRKCZ, PRKD2, PROKR1, PROM1, PRPF3, PRPF8, PRPS1, PRSS1, PRSS56, PSAT1, PSEN1, PSENEN, PSIP1, PSMB10, PSMB4, PSMB5, PSMB9, PSMC3IP, PSMC5, PSME1, PSTPIP1, PTCH2, PTER, PTGES2, PTGS2, PTK2, PTPA, PTPN1, PTPN2, PTPN22, PTPRK, PTPRZ1, PUF60, PUS1, PWWP2B, PXK, PXN, PYCR1, PYGL, RAB11B, RAB23, RAB30, RAB32, RAB3A, RAB40B, RAB7A, RABL6, RAC2, RACGAP1, RAD21, RAD50, RAD51, RAD51B, RAD51C, RAD51D, RAD9A, RAF1, RAG1, RAI1, RALY, RAMP2, RAP1GAP, RAPGEF5, RASA1, RASSF1, RASSF5, RB1, RBFOX2, RBL2, RBM17, RBM28, RBM7, RCAN1, RCN1, RCN2, RECK, REEP3, RELA, RENBP, REPS2, RERE, RETSAT, REXO1, RFC1, RFNG, RFWD3, RFXAP, RGS12, RGS17, RGS4, RHBDD3, RHOC, RHOQ, RHPN1, RIN2, RIN3, RIPK2, RLBP1, RLIM, RLN3, RNF168, RNF34, ROBO1, ROBO4, ROCK1, RORA, RP2, RP9, RPA1, RPGRIP1, RPL11, RPL12, RPL13, RPL18, RPL35A, RPS14, RPTOR, RRAD, RRM2, RRM2B, RSPO1, RTN1, RUFY3, RXFP2, RYK, RYR2, S100A4, S1PR2, SALL1, SARDH, SART3, SATB2, SCAPER, SCFD1, SCN1B, SCN4A, SDC4, SDF2L1, SDF4, SDHAF1, SDHB, SDHD, SDR42E1, SEC23B, SELENBP1, SEMA3B, SEMA3E, SEMA3F, SERBP1, SERPINA10, SERPINC1, SERPINF2, SERPING1, SERPINH1, SETX, SEZ6, SF3A3, SFRP1, SGCB, SGF29, SGK2, SH2B3, SH3BGRL2, SH3GL1, SH3PXD2B, SH3RF3, SH3TC1, SHC1, SHMT1, SHMT2, SIAE, SIL1, SIN3A, SIX3, SLC10A7, SLC12A6, SLC12A7, SLC13A4, SLC15A2, SLC15A4, SLC16A1, SLC16A6, SLC19A2, SLC1A1, SLC20A2, SLC22A5, SLC25A15, SLC25A19, SLC25A46, SLC26A3, SLC26A5, SLC2A1, SLC2A2, SLC30A1, SLC30A4, SLC30A7, SLC31A1, SLC34A1, SLC35A1, SLC35C1, SLC39A10, SLC39A13, SLC39A4, SLC39A6, SLC40A1, SLC44A2, SLC49A4, SLC4A1, SLC4A11, SLC4A4, SLC5A1, SLC5A5, SLC6A19, SLC6A4, SLC6A9, SLC7A1, SLC7A7, SLC9A1, SLC9A2, SLC9A3, SLC9A8, SLU7, SLX4, SMARCAL1, SMARCB1, SMARCE1, SMC1A, SMO, SMYD3, SMYD4, SNAP23, SNAP29, SNRNP200, SNX14, SNX5, SNX7, SOAT1, SOD2, SORD, SORT1, SOX4, SOX5, SPHK2, SPOP, SPR, SPRED2, SPRY2, SPTAN1, SQSTM1, SRC, SRCAP, SRD5A2, SREBF2, SRF, SRI, SRP68, SSR2, ST6GALNAC5, ST8SIA2, STAG2, STAT3, STAT6, STAU2, STIM1, STK10, STMN1, STOML2, STS, STX16, STX17, STX2, SULF1, SUMO1, SUOX, SUZ12, SYCP1, SYNGAP1, SYNGR1, SYP, SYT13, TAB1, TACO1, TAF2, TAOK1, TARBP2, TARDBP, TARS1, TAX1BP3, TBC1D1, TBCE, TCAP, TCEA2, TCF19, TCF20, TCF7L1, TCN2, TDO2, TDP1, TECPR2, TEK, TEP1, TERT, TF, TFAM, TFE3, TFG, TFRC, TG, TGFA, TGFBR2, TGM2, TGOLN2, THAP3, THBS1, THRA, THYN1, TIAL1, TIAM2, TIMM8A, TIMP4, TJP2, TJP3, TK2, TKT, TLK1, TM4SF4, TM6SF2, TMC1, TMCO1, TMED7, TMEM18, TMEM230, TMEM37, TMEM59L, TMEM63A, TMPO, TMPRSS3, TMSB4X, TMT1A, TNFRSF10B, TNFRSF19, TNIK, TNR, TNRC6B, TOR1A, TOX3, TP53, TP63, TPH1, TPM1, TPP1, TRA2A, TRAF6, TRAF7, TRAIP, TRAK1, TRHR, TRIM2, TRIM33, TRPC5, TRPM2, TRPM4, TRPM6, TSC1, TSEN2, TSEN34, TSEN54, TSFM, TSLIG1, TTBK2, TTC19, TTC21B, TTC36, TTC39A, TTC9C, TTF1, TTPA, TTR, TUFM, TWF1, TXN, TXN2, TXNDC17, TXNDC5, TYK2, TYRO3, TYRP1, U2SURP, UBA5, UBE2C, UBE2I, UBE2L3, UBE2N, UBE3A, UBXN1, UCHL3, UCK2, UCP2, UGCG, UGDH, UGT2B15, UMPS, UNC119, UPB1, UPF3B, UQCRQ, URI1, URM1, UROC1, UROD, USB1, USF1, USH1C, USH1G, USO1, USP2, USP48, USP7, UST, UVSSA, VAMP8, VANGL1, VANGL2, VCL, VEGFA, VGF, VPS33B, VPS54, VRK1, VTN, WASHC5, WDPCP, WDR11, WDR12, WDR45, WHR1, WIPF1, WRN, XAF1, XPC, XPR1, XRCC3, XRCC4, XTBD1, XYLT2, YARS2, YEATS4, YJEFN3, YWHAE, YWHAH, ZBTB20, ZC3H12A, ZCCHC2, ZCCHC8, ZDHHC13, ZDHHC23, ZDHHC9, ZEB1, ZEB2, ZFAND3, ZFAND5, ZFAT, ZFP36, ZFPM2, ZFYVE16, ZFYVE27, ZMAT3, ZMIZ1, ZNF292, ZNF365, ZNF513, ZNF526, ZNF683, ZNF711, ZNF804A, ZRSR2, ZW10, ZWILCH
Column: pone.0177932.s011.xlsx-Feuil1-Unnamed_1
Caption: disorders and co-regulated at two-cells and 96 hpf remained low (2%) (S3B Fig and **S7 Table**)  List of the human gene orthologues potentially involved in DU-associated diseases.Human orthologues that characterise the MESH terms and that are also deregulated in the zebrafish datasets at 96 hpf and two-cells stage (cutoff log2 fold change > ±1 and p-values < 0.01).(XLSX)  Click here for additional data file

Paper: PMC5439696
